Gene lists read by software from the paper's tables and supplementary files (Rummagene). Names were converted to human gene symbols, whatever the organism studied; row order is not kept.

Genes (59): ACCS, ADAM15, AEBP1, ANKLE1, ARSA, C11orf21, C20orf204, CARMIL1, CCDC126, CD151, CHI3L2, CHURC1, CSTB, CYP4V2, DNAAF19, DPYSL4, ERAP2, F13A1, FAM167A, FAM53A, FUT4, GNA12, GSTM1, IL19, INSL3, LDHC, LIAT1, METTL27, MXRA7, NME6, NMNAT3, NR2F6, NUDT2, OGDHL, OXTR, PARD6G, PEX6, PKHD1L1, PRPF6, RBMS2, SERPINB10, SIRAL2, SLFN5, SPRYD4, SYNGR1, SYNGR3, TEF, TIMM10, TLE6, TRIM47, TRIT1, TYW2, UGT2B17, ULK4, VLDLR, VSIR, WDR97, ZC2HC1A, ZNF266
Column: 41467_2019_13762_MOESM11_ESM.xlsx-Supplementary_Data_8-Unnamed_4; 41467_2019_13762_MOESM10_ESM.xlsx-Supplementary_Data_7-Unnamed_4
Caption: this we fitted interactions between the predicted expression of both genes. From this analysis 2**8**  Supplementary Data 8

Genes (1884): AASDHPPT, ABCA6, ABCB9, ABHD13, ABHD14B, ABHD15, ABHD17B, ABI2, ABI3, ABTB2, ACAD11, ACAD9, ACADSB, ACAT2, ACD, ACKR3, ACOT2, ACOT7, ACTR1B, ACTR3B, ACYP1, ADARB2, ADAT2, ADGRE5, ADGRG5, ADK, ADM5, ADPRM, ADPRS, ADRM1, AFF1, AGPAT3, AGPAT4, AGPS, AGRN, AHCYL1, AIFM1, AIM2, AIMP2, AKAP1, AKAP13, AKAP7, AKAP8, AKIRIN2, AKR1A1, AKR7A2, ALAS1, ALDH2, ALDOA, ALKBH7, ALMS1, ALS2, ALYREF, ANAPC16, ANAPC4, ANG, ANGEL1, ANGPTL6, ANKRD10, ANKRD17, ANKRD28, ANKRD29, ANKZF1, ANXA2R, ANXA4, ANXA7, AP1B1, AP1M1, AP1S1, AP2B1, AP4B1, APEX2, APOL2, APP, APPBP2, APTX, AQP9, ARAP1, ARHGAP17, ARHGAP30, ARHGAP31, ARHGAP33, ARHGAP9, ARHGDIB, ARHGEF1, ARHGEF17, ARHGEF6, ARHGEF7, ARIH1, ARL2, ARL5B, ARMCX3, ARRB1, ARRB2, ARRDC1, ARRDC2, ARV1, ASAH1, ASAH2B, ASF1A, ASPHD2, ASPM, ATAD2, ATF3, ATG14, ATG16L2, ATG4A, ATG9A, ATMIN, ATOSA, ATOX1, ATP10D, ATP11C, ATP1A1, ATP1B1, ATP2C1, ATP5F1E, ATP5IF1, ATP5ME, ATP5MG, ATP5MJ, ATP5PF, ATP6V0A1, ATP6V1C1, ATPAF1, ATPSCKMT, ATR, AUP1, AURKA, AZIN1, B3GALT6, B4GAT1, BANP, BCAR1, BCAT1, BCCIP, BCL2L15, BCL7C, BCO1, BCOR, BEND4, BEST1, BET1, BHLHE22, BID, BLCAP, BLK, BLOC1S2, BLOC1S6, BLVRB, BMAL2, BMS1, BORCS6, BPNT1, BPNT2, BPTF, BRD3OS, BRIX1, BTBD2, BTBD3, BTG3, BTLA, BTN2A1, BTN3A1, BTN3A3, BUB3, BYSL, BZW1, C11orf68, C12orf57, C12orf60, C18orf54, C19orf44, C19orf53, C1GALT1C1, C1QBP, C1orf174, C1orf35, C21orf58, C2orf69, C2orf92, C3orf18, CA2, CAB39, CACNB3, CAD, CALCOCO1, CALCOCO2, CAMK2D, CAMK2G, CAMKK2, CAPN2, CAPS, CARD14, CARMIL1, CASP7, CAST, CAT, CBFA2T2, CBL, CBX5, CBX7, CCDC107, CCDC110, CCDC14, CCDC142, CCDC167, CCDC18, CCDC198, CCDC24, CCDC28B, CCDC85B, CCDC88B, CCDC88C, CCNA2, CCND1, CCND3, CCNE1, CCNI2, CCNL1, CCNT1, CCNYL1, CCR7, CCRL2, CCT4, CCT5, CD164, CD244, CD274, CD300A, CD37, CD38, CD40, CD46, CD52, CD74, CD79B, CD82, CD83, CD96, CDC16, CDC25B, CDC25C, CDC42BPA, CDC42EP2, CDC42EP4, CDC42SE2, CDC50A, CDC6, CDCA3, CDCA5, CDK10, CDK13, CDK17, CDK2, CDK5R1, CDK5RAP3, CDKN1A, CDKN2C, CDKN2D, CDKN3, CDT1, CEMIP2, CENPP, CENPQ, CENPV, CENPW, CENPX, CEP135, CEP55, CERT1, CFAP68, CFAP73, CHAC2, CHD1, CHD6, CHIC1, CHL1, CHLSN, CHMP2A, CHMP4B, CHSY1, CIAO2A, CIITA, CILK1, CISH, CKAP2, CKLF, CLCN6, CLCN7, CLDN15, CLDN20, CLEC2D, CLIP2, CLK4, CLSTN1, CLTB, CLUL1, CLYBL, CMPK2, CNKSR3, CNN3, CNNM4, CNST, COA3, COA7, COG2, COG7, COLQ, COMMD1, COMMD10, COMMD4, COMMD8, COPG1, COPRS, COQ3, COQ8B, CORO1B, CORO6, COX14, COX20, COX6B1, CPEB3, CPM, CPSF1, CPXM1, CRB3, CRIM1, CRYBG3, CSE1L, CSNK1D, CSNK1E, CSNK2A3, CSRNP1, CSTF1, CSTF2, CTC1, CTIF, CTNNAL1, CTR9, CTTN, CUEDC2, CUL4A, CWC22, CXorf38, CYBC1, CYP2R1, CYP2U1, CYRIB, CYS1, CYTH2, CZIB, DAZAP2, DBF4, DBF4B, DBNDD1, DBNL, DCLRE1B, DCPH1, DCTN1, DDB1, DDB2, DDHD2, DDI2, DDX17, DDX28, DDX42, DDX60, DDX60L, DELE1, DENND1B, DEPDC1B, DESI2, DFFA, DGKE, DHRS12, DHRS7B, DHX29, DHX34, DHX37, DHX57, DHX58, DIAPH3, DIP2A, DLAT, DLGAP4, DLGAP5, DMAC1, DMPK, DNAH1, DNAJB5, DNAJC17, DNAJC18, DNAJC2, DNHD1, DOCK11, DPAGT1, DPH2, DPM1, DPM3, DR1, DRC4, DTNBP1, DTX3, DUSP10, DUT, DYNC1LI2, DYNC2I1, DYRK1B, DZANK1, E2F2, E4F1, EAF2, EBF1, EBI3, EBP, ECHDC1, ECI2, EDRF1, EED, EIF1AX, EIF2AK1, EIF2AK2, EIF2B3, EIF2S2, EIF3J, EIF3M, EIF4G1, EIF4G2, EIF5, EIF5B, EIF6, ELF1, ELF4, ELP6, EMC2, EMC8, EME2, EMG1, EMID1, EMILIN2, EML2, ENDOD1, ENDOG, ENO3, EOGT, EP300, EPB41, EPB41L5, EPDR1, EPG5, EPSTI1, ERAL1, ERCC5, ERCC6L, ERI3, ERICH1, ERLEC1, ERO1B, ESAM, ESCO1, ESCO2, ETFB, ETNK1, ETV3, ETV4, EVA1B, EVI2A, EXO5, EXOC8, EXOSC2, EXOSC3, EZH1, EZH2, F12, F13A1, F2RL3, FAABTP, FAAP20, FAF2, FAIM, FAM107B, FAM114A2, FAM168A, FAM174B, FAM193B, FAM199X, FAM217B, FAM221A, FANCB, FANCE, FANCG, FAR2, FARS2, FASTKD2, FBL, FBLN5, FBN1, FBXO10, FBXO11, FBXO30, FBXO5, FBXW7, FBXW9, FCHO1, FCMR, FCRLB, FEM1C, FGD2, FGD3, FGF11, FGFR4, FGL2, FHIP2A, FHIP2B, FIG4, FIP1L1, FKBP3, FKBP4, FLI1, FLNA, FNDC3B, FOXK1, FOXK2, FOXRED2, FSAF1, FSCN1, FTSJ1, FUNDC1, FUOM, FUT4, FXN, FXYD2, FZD1, FZD5, GADD45B, GAK, GALK1, GALK2, GALNT10, GALT, GAPT, GAR1, GATA3, GATAD2A, GATB, GBP1, GBP3, GCC1, GCHFR, GCNT1, GDI1, GEMIN6, GFPT1, GGA1, GGA3, GGCX, GGH, GHITM, GIMAP1, GLDC, GLRX2, GLRX3, GLT8D1, GMFG, GMNN, GMPR, GMPR2, GNA15, GNAI3, GNAL, GNPNAT1, GOLGA1, GOLT1B, GOPC, GOSR2, GP1BA, GPATCH8, GPBP1, GPI, GPN2, GPR108, GPR155, GPR180, GPR68, GPS1, GRAMD1A, GRIPAP1, GRK5, GRN, GRWD1, GSAP, GSE1, GSN, GSPT2, GSS, GSTP1, GSTZ1, GTF2F2, GTF3C4, GTPBP4, GUCY1B1, H1-2, H2AZ2, HAAO, HACD3, HAUS8, HBEGF, HDAC1, HDDC2, HDDC3, HEATR3, HELZ2, HENMT1, HERC6, HERPUD1, HERPUD2, HES1, HES6, HEXB, HEXIM2, HEY1, HGD, HGS, HIGD2A, HINFP, HIPK2, HIVEP1, HJURP, HMBOX1, HMCES, HMGB1, HMGB2, HMMR, HNRNPA2B1, HNRNPC, HNRNPF, HNRNPH1, HNRNPH2, HNRNPH3, HNRNPM, HNRNPU, HNRNPUL2, HOOK1, HOXB2, HPCAL1, HPS1, HPS4, HS1BP3, HSD11B1L, HSD17B10, HSD17B14, HSD17B4, HSH2D, HSPA13, HSPA4, HSPD1, HSPH1, HTATSF1, HUWE1, HYLS1, IDH2, IDH3B, IDS, IER5, IFFO1, IFFO2, IFI44, IFI44L, IFIH1, IFIT2, IFIT3, IFIT5, IFITM2, IFT20, IGHMBP2, IGIP, IKZF1, IKZF2, IKZF3, IL10RA, IL10RB, IL15, IL15RA, IL18BP, IL1RAP, IL2RB, ILF3, ILRUN, IMP4, ING3, ING4, INKA2, INO80, INO80D, INPP5A, INPP5B, INPP5E, INTS13, INTS14, INTS6, IP6K1, IQCC, IQCK, IQSEC1, IQUB, IRAK2, IRAK3, IRF2, IRF2BPL, IRS1, ISOC1, ISYNA1, ITGAE, ITGAL, ITM2A, ITPR2, ITPRID2, ITPRIP, IZUMO4, JDP2, JMJD7-PLA2G4B, JMY, KAT2A, KAT6A, KAT6B, KAT8, KCNIP4, KCNK6, KCNN4, KCTD5, KDM4B, KDM6B, KDSR, KIAA1217, KIF11, KIF18A, KIF18B, KIF21B, KIF2C, KIF3B, KIF5B, KLF10, KLF6, KLHDC3, KLHL17, KMT2C, KRCC1, KYAT1, KYAT3, KYNU, LAMP2, LAMTOR1, LAMTOR2, LAMTOR3, LAMTOR4, LAPTM5, LARP7, LAT2, LAX1, LCLAT1, LEO1, LETMD1, LFNG, LIG3, LITAF, LMTK3, LNPEP, LNX2, LONP1, LPAR2, LPAR3, LRCH1, LRP2BP, LRRC20, LRRC40, LRRC51, LRRC75B, LRRC8A, LRSAM1, LSM10, LSM3, LSM4, LSM5, LSM6, LSM8, LTN1, LUC7L, LUC7L3, LY86, LY9, LYAR, LYPD5, LYRM4, LYRM7, LYSMD2, MACO1, MAD1L1, MADD, MAGED1, MALT1, MAN1A1, MANEA, MAP1S, MAP2K2, MAP3K1, MAP3K13, MAP3K2, MAP3K20, MAP3K3, MAPK8IP3, MAPKAP1, MARCHF3, MARCHF9, MARCKSL1, MARK3, MAST3, MAVS, MAX, MBD5, MBLAC1, MBNL2, MBNL3, MBTPS2, MCL1, MCM10, MCM3, MCM4, MCM7, MCMBP, MCOLN1, MCTP1, MCTP2, MCU, MDFIC, MDGA1, MEA1, MECP2, MECR, MED21, MED7, MED8, MEF2A, MEGF8, MEGF9, MEI1, MELTF, METTL13, METTL4, METTL8, MFAP1, MFHAS1, MFN2, MFSD8, MGAT2, MGAT3, MIA3, MICAL1, MID1IP1, MIDEAS, MIF4GD, MINAR1, MIPEP, MIS18A, MKNK2, MLF2, MLST8, MLX, MMAB, MMD, MMGT1, MMP15, MND1, MNX1, MOB2, MOB3A, MORF4L1, MPHOSPH10, MPLKIP, MRFAP1L1, MRFAP1L2, MRM2, MRM3, MRPL11, MRPL13, MRPL14, MRPL15, MRPL16, MRPL17, MRPL18, MRPL19, MRPL20, MRPL21, MRPL22, MRPL24, MRPL27, MRPL3, MRPL34, MRPL35, MRPL40, MRPL46, MRPL47, MRPL58, MRPS12, MRPS15, MRPS2, MRPS27, MRPS31, MRPS34, MRPS6, MRPS9, MSH2, MSI2, MSL3, MSMO1, MSRB1, MSS51, MSX1, MTA2, MTCH2, MTERF3, MTF1, MTIF2, MTLN, MTMR11, MTTP, MVP, MYH9, MYO18A, MYO6, MYO9A, N4BP1, N4BP2L1, NAA10, NAA30, NAA35, NAALADL1, NACC2, NAF1, NAIF1, NANP, NARS1, NAT14, NAT9, NAXE, NBAS, NCAPD2, NCAPG, NCK2, NCLN, NCOA2, NCOA5, NDC80, NDUFA12, NDUFA13, NDUFA8, NDUFAF2, NDUFAF6, NDUFAF8, NDUFB1, NDUFB3, NDUFB4, NDUFS1, NDUFS5, NEIL1, NEK11, NEK2, NEK6, NELFA, NENF, NET1, NETO1, NEURL3, NEUROG2, NFIL3, NFX1, NFYB, NGLY1, NID1, NINJ1, NIPA2, NKAP, NKTR, NLRC3, NME1, NME3, NME9, NNT, NOD2, NOL7, NOP10, NOP53, NOP9, NOPCHAP1, NOTCH1, NPHP4, NPM3, NPRL3, NR1H2, NRAS, NSMCE1, NT5E, NTAQ1, NTRK2, NUCLEOLIN, NUDCD2, NUDT1, NUDT15, NUDT2, NUDT22, NUDT7, NUDT9, NUF2, NUFIP2, NUMB, NUP155, NUP58, NUP98, NUS1, NXF1, OAS1, OAS2, OAS3, OCRL, OGT, OPA3, ORC5, ORMDL2, OSBPL3, OSBPL7, OTUB1, OTUD1, OTUD3, OTUD6B, OVGP1, OXER1, OXSM, P3H1, PABPC1L, PABPC3, PAF1, PAFAH1B3, PAICS, PAIP2, PAK1IP1, PAK2, PANK1, PAQR6, PARD3, PARL, PARP14, PARP2, PARP3, PARPBP, PARS2, PARVB, PBRM1, PCED1A, PCIF1, PCLAF, PCMT1, PCMTD1, PCYOX1L, PDCD2L, PDE4B, PDE8A, PDGFB, PDIA4, PDLIM1, PDLIM5, PDP1, PDSS1, PEPD, PER1, PEX14, PFKL, PGLS, PGPEP1, PHACTR4, PHB1, PHB2, PHF14, PHF23, PHF6, PHIP, PHLPP1, PI4K2A, PIDD1, PIF1, PIGF, PIGK, PIGN, PIGQ, PIGV, PIH1D1, PIK3R1, PIK3R5, PIM1, PIM2, PIN4, PITPNC1, PKIG, PLA1A, PLA2G6, PLAAT4, PLAGL1, PLCD3, PLCG2, PLD1, PLEC, PLEK, PLEKHB2, PLEKHG2, PLEKHG7, PLEKHH3, PLEKHM2, PLIN2, PLK1, PLSCR1, PLXNB2, PMAIP1, PNPLA7, POFUT2, POLA2, POLB, POLD2, POLD4, POLE2, POLH, POLR1F, POLR2I, POLR3E, POLR3GL, POLR3K, POMT1, POP4, POP5, POP7, POU2F2, PPARD, PPFIA4, PPFIBP2, PPIA, PPIH, PPM1B, PPM1F, PPM1G, PPP1R15B, PPP1R26, PPP1R3E, PPP2CA, PPP2CB, PPP3CA, PPP4R1, PPP6C, PPT1, PRDM1, PRDX5, PRDX6, PRG4, PRICKLE3, PRMT3, PRMT6, PRNP, PROCA1, PRP4K, PRPF18, PRPF19, PRPF38A, PRPF38B, PRPF40B, PRPS2, PRPSAP1, PRR11, PRR7, PRRG4, PRXL2C, PSD4, PSMA2, PSMB2, PSMB4, PSMC4, PSMC5, PSME4, PSMG4, PSPC1, PSRC1, PTAFR, PTCD2, PTGES2, PTK2B, PTOV1, PTPN2, PTPN6, PTRH2, PURA, PURB, PUS1, PUSL1, PWWP2A, PWWP2B, PWWP3A, PYROXD1, QKI, QPRT, QSOX2, RAB11FIP2, RAB11FIP4, RAB12, RAB20, RAB21, RAB24, RAB30, RAB33A, RAB9A, RAB9B, RAD23A, RAD51, RAI1, RALGAPA2, RALGPS1, RALGPS2, RAN, RANBP2, RAP2A, RAP2C, RAPGEF2, RAPGEF5, RARA, RARS1, RB1, RBBP5, RBBP6, RBBP8, RBCK1, RBL2, RBM14, RBM18, RBM28, RBM4, RCBTB1, RCCD1, RDH10, RDH14, RELCH, RENBP, RERE, RETREG3, REXO1, REXO2, RFC3, RFC4, RFESD, RFK, RFNG, RFX2, RFXANK, RGCC, RGS10, RGS19, RHBDF2, RHOB, RHOBTB2, RHOC, RHOQ, RHPN1, RHPN2, RIC1, RIC8B, RIMS3, RIOK1, RIOK3, RIOX2, RIPOR1, RIPPLY3, RMC1, RMI1, RNASEH2B, RNASEL, RNASET2, RNF122, RNF135, RNF169, RNF187, RNF213, RNF220, RNF38, RNF44, RNF6, RNLS, RNPC3, RO60, ROGDI, RP9, RPAIN, RPL21, RPL27A, RPL29, RPL34, RPL37, RPL37A, RPL41, RPL5, RPL6, RPL7A, RPP25L, RPP38, RPS11, RPS13, RPS24, RPS6KA2, RPS6KA3, RPS6KB2, RPS6KC1, RPS8, RPSA, RRAGA, RRAS, RRP36, RSAD2, RSPH9, RTKN, RTL10, RTL8A, RTN2, RTN3, RUBCN, RUBCNL, RUNX1, RUNX3, RYBP, RYK, S100A4, S100A6, SAA1, SAC3D1, SACK1D, SAMD10, SAMD11, SAMD4B, SAMD9, SAMD9L, SAP30L, SASH1, SASS6, SCAMP4, SCARB1, SCIMP, SCML1, SDHAF1, SDHAF2, SDHAF3, SEC14L1, SEC24A, SEC63, SEH1L, SELENOF, SELENOO, SEM1, SEMA4C, SEMA7A, SENP7, SENP8, SEPSECS, SEPTIN8, SERF2, SERINC1, SERINC2, SERPINI1, SETBP1, SETDB1, SETDB2, SF3B1, SFI1, SGMS1, SGMS2, SGPP2, SH2B1, SH2D5, SH3BP1, SH3GL1, SH3PXD2A, SH3RF3, SH3YL1, SHANK2, SHFL, SHMT1, SIDT1, SIDT2, SIN3B, SIRAL2, SIVA1, SKIC8, SLAMF1, SLAMF7, SLC10A7, SLC12A2, SLC12A6, SLC16A13, SLC16A3, SLC16A5, SLC25A1, SLC25A10, SLC25A11, SLC25A16, SLC25A17, SLC25A22, SLC25A28, SLC25A39, SLC25A4, SLC26A2, SLC26A6, SLC27A1, SLC27A5, SLC2A6, SLC35E4, SLC37A1, SLC38A2, SLC39A3, SLC41A3, SLC44A2, SLC45A3, SLC46A3, SLC49A4, SLC50A1, SLC5A3, SLC68A1, SLCO5A1, SLK, SLTM, SLX4, SMAD7, SMAD9, SMAP1, SMARCA4, SMC2, SMCO4, SMIM12, SMIM13, SMIM19, SNAI3, SNAP29, SNAPC4, SNAPC5, SNAPIN, SNF8, SNIP1, SNN, SNRNP25, SNRNP35, SNRPA, SNRPD1, SNRPD2, SNU13, SNX10, SNX11, SNX17, SNX2, SNX24, SNX4, SOCS4, SOCS5, SON, SORBS3, SORL1, SOX9, SP140, SPAG1, SPATA13, SPATA2, SPATS2L, SPCS3, SPDYA, SPG7, SPIN3, SPINT1, SPRY1, SPRY2, SPRY4, SPTSSA, SREBF2, SREK1, SRFBP1, SRR, SRSF3, SRSF5, SRSF7, SS18, SSH1, SSR1, SSR2, SSRP1, ST3GAL1, ST3GAL2, ST6GAL1, ST7, ST8SIA4, ST8SIA5, STAMBPL1, STAP1, STARD13, STAT1, STAT2, STEAP3, STIM1, STK10, STK16, STK36, STMN1, STOML2, STRN, STX16, STX1A, STX2, STX3, STXBP2, STXBP5, SUCLA2, SUCLG1, SUGP2, SUN1, SUPT4H1, SURF2, SURF6, SWI5, SWT1, SYBU, SYNGR1, SYNM, SYPL1, TADA3, TAF1A, TAF5, TAFAZZIN, TAOK3, TAPT1, TATDN3, TAX1BP3, TBC1D10C, TBC1D17, TBC1D22B, TBC1D9, TBX19, TCIRG1, TCTA, TCTN3, TDP2, TEFM, TESK2, TEX30, TEX9, TFAP4, TFB1M, TFB2M, TFEB, TGFB1I1, TGFBR3, TGFBRAP1, TGS1, THAP1, THEM6, THOC1, THRAP3, THSD1, THUMPD2, THYN1, TIA1, TIAL1, TICAM1, TICRR, TIGAR, TIMELESS, TIMM10, TIMM21, TIMM8B, TIPIN, TJAP1, TJP2, TKFC, TLCD1, TLR1, TM7SF2, TM9SF2, TM9SF3, TMA16, TMCC3, TMED7, TMED8, TMEM117, TMEM123, TMEM126B, TMEM134, TMEM138, TMEM140, TMEM141, TMEM143, TMEM150A, TMEM167A, TMEM177, TMEM181, TMEM184C, TMEM186, TMEM209, TMEM219, TMEM268, TMEM38A, TMEM39A, TMEM43, TMEM64, TMEM68, TMEM80, TMEM81, TMEM86B, TMEM8B, TMEM91, TMOD1, TMUB2, TMX4, TNFAIP8, TNFRSF11A, TNFRSF13B, TNFRSF17, TNFRSF9, TNFSF10, TNFSF12, TNFSF13B, TNIK, TNK2, TOP1, TOP6BL, TOR1AIP2, TP53I3, TPD52, TPMT, TPRKB, TPST1, TPT1, TRAF5, TRAK1, TRAM2, TRANK1, TRAPPC2L, TRAPPC6A, TRAPPC8, TRDMT1, TRERF1, TRIAP1, TRIM13, TRIM21, TRIM22, TRIM33, TRIM38, TRIM44, TRIM46, TRIM56, TRIM65, TRIO, TRIP13, TRIP4, TRIP6, TRIR, TRMT1, TRMT5, TRNT1, TRPS1, TRPV2, TRUB1, TSC22D2, TSC22D3, TSEN15, TSNAX, TSPAN33, TSPAN4, TSPO, TSPYL5, TSSC4, TSTD1, TTC1, TTC7A, TTC9, TTK, TTYH3, TUBB4B, TUBG1, TUG1, TULP4, TUT7, TXN2, TXNDC12, TXNDC17, TXNDC5, TXNDC9, TYK2, TYSND1, UAP1L1, UBA1, UBA52, UBA7, UBALD1, UBAP1, UBE2D2, UBE2D4, UBE2E1, UBE2E2, UBE2J1, UBE2K, UBE2L6, UBE2T, UBE3D, UBIAD1, UBL7, UBN1, UBN2, UBQLN1, UBXN1, UBXN4, UCHL5, UCN, UGP2, UHMK1, UNC119B, UNC13D, UNK, UPF1, UQCR10, UQCRB, USF2, USP14, USP16, USP22, USP25, USP38, USP6NL, UTP11, UTP3, UTRN, UVSSA, UXT, VAMP1, VAMP5, VBP1, VCPIP1, VIM, VNN2, VPS13C, VPS25, VPS36, VPS41, VPS4B, VPS54, VSTM4, VTA1, VWCE, WASHC2C, WASHC4, WBP1L, WDR13, WDR18, WDR24, WDR4, WDR44, WDR45B, WDR59, WDR73, WDR97, WIPF1, WNT10A, WRN, WSB1, XAF1, XPO4, XPR1, XRCC5, XRN1, XYLB, XYLT1, YAE1, YIPF5, YJU2B, YLPM1, YME1L1, YPEL3, YRDC, YWHAG, YWHAZ, ZBED4, ZBED5, ZBED8, ZBTB33, ZBTB34, ZBTB38, ZBTB39, ZBTB41, ZBTB42, ZBTB45, ZBTB5, ZC3H12A, ZC3H12B, ZC3H12D, ZC3H18, ZC3HAV1L, ZC3HC1, ZCCHC17, ZCCHC18, ZCWPW2, ZDHHC13, ZDHHC2, ZDHHC8, ZFAND3, ZFAT, ZFP3, ZHX2, ZMAT3, ZMAT5, ZMIZ2, ZMPSTE24, ZMYND11, ZNF101, ZNF106, ZNF134, ZNF181, ZNF214, ZNF215, ZNF22, ZNF225, ZNF232, ZNF239, ZNF256, ZNF266, ZNF280C, ZNF280D, ZNF283, ZNF292, ZNF30, ZNF316, ZNF32, ZNF333, ZNF350, ZNF354C, ZNF404, ZNF407, ZNF41, ZNF418, ZNF432, ZNF441, ZNF444, ZNF446, ZNF507, ZNF524, ZNF543, ZNF57, ZNF579, ZNF580, ZNF581, ZNF585A, ZNF597, ZNF598, ZNF606, ZNF616, ZNF629, ZNF646, ZNF687, ZNF692, ZNF699, ZNF700, ZNF74, ZNF740, ZNF75A, ZNF75D, ZNF772, ZNF789, ZNF792, ZNF800, ZNF827, ZNF830, ZNF831, ZNF878, ZSCAN16, ZSCAN21, ZSWIM8, ZW10, ZWILCH, ZWINT, ZXDA
Column: 41467_2019_13762_MOESM11_ESM.xlsx-Supplementary_Data_8-Unnamed_5; 41467_2019_13762_MOESM10_ESM.xlsx-Supplementary_Data_7-Unnamed_5
Caption: this we fitted interactions between the predicted expression of both genes. From this analysis 2**8**  Supplementary Data 8

Paper: PMC6969137 (part 6 of 11)
